Paper: PMC11352352
Source: Rummagene, which extracts columns of genes from supplementary tables. Genes are given as human symbols even where the study used another organism, and not in the table's order.

Column: cimb-46-00512.nxml-Table_1-Unnamed_0
Genes (17): CCL1 CCL2 CCL5 CXCL8 ICAM1 IL10 IL11 IL13 IL15 IL16 IL17A IL2 IL3 IL4 IL6 IL7 TIMP2
